Paper: PMC8416991
Gene lists read by software from the paper's tables and supplementary files (Rummagene). Names were converted to human gene symbols, whatever the organism studied; row order is not kept.

Column: Table_3.doc-0-Differentially_expressed_genes
Caption: Table 2. Details of fold-change and p-value for differentially expressed genes are shown in **Supplementary Table 3**  Click here for additional data file
Genes (91): EPX, DUOX2, SOD1, APOM, IPCEF1, SELENOT, GSTM4, GSTO2, GGCT, CYGB, CHAC2, LTC4S, GPX7, GGTLC2, TXNRD3, GSTM5, ETHE1, GLO1, IYD, SOD2, SELENOW, GSTT2B, PRDX5, MGST1, GSTZ1, GPX4, MT3, PRDX4, GCLM, PTGES, LOC102724197, PTGS2, HPGDS, LOXHD1, HBG2, LPO, NQO1, TPO, HBM, GSTP1, GSR, GGT7, KDM3B, HBQ1, GSTO1, OPLAH, SOD3, PRDX6, DPEP1, PRXL2A, CHAC1, S100A9, HP, MGST2, CAT, PRXL2C, GGTLC1, PARK7, GPX8, CTNS, TXNRD2, GGT1, HAGH, PRDX2, PXDN, PRDX3, GGT6, TXNDC2, GPX3, ALDH5A1, CNDP2, GPX1, IDH1, SESN2, FABP1, GGT5, SLC7A11, PRDX1, ALB, ALOX5AP, CLIC2, UBIAD1, NFE2L2, SELENOS, NFE2L1, GSTM3, GSTM1, TP53INP1, GPX2, MMACHC, HBD

Column: fgene-12-721252.nxml--Gene
Caption: PRXL2A, S100A9, and UBIAD1. Except for S100A9, other genes were down-regulated in tumor tissues (**Table 2**)  The antioxidant genes correlated with prognosis of KIRC in univariate cox analysisPRDX3KDM3BIYDCATDPEP1GSTM3PRXL2AGLO1S100A9PRDX2NFE2L2APOMUBIAD1
Genes (13): KDM3B, PRDX2, APOM, DPEP1, IYD, GLO1, GSTM3, S100A9, NFE2L2, PRXL2A, CAT, UBIAD1, PRDX3
